Paper: PMC13754023
Gene lists read by software from the paper's tables and supplementary files (Rummagene). Names were converted to human gene symbols, whatever the organism studied; row order is not kept.

Column: v1.xml-Table_1-Cytokines
Genes (5): CXCL9, TNF, IL6, IL18, CCL2
